Paper: PMC8047144 (part 2 of 2)
Source: Rummagene, which extracts columns of genes from supplementary tables. Genes are given as human symbols even where the study used another organism, and not in the table's order.

Column: Table_7.XLSX-Sheet1-Unnamed_11
Genes (243): ACSBG1 ADAMTS18 ADCYAP1 ADRB2 AKT3 ALDOB ALPK2 AMPD1 ANKH ANO5 APLP2 APOBEC2 ARHGAP6 ARHGEF33 ASB10 ASPH ATP2A3 ATP8A2 ATXN1 BACH2 BAZ2B BHMT C10orf71 CAB39L CACNA1A CADM2 CBLB CBLN4 CBX6 CCDC57 CCDC80 CD109 CD180 CD86 CDC14B CDC20B CDC25B CDC42BPA CDH18 CDH2 CDH20 CDK5RAP1 CDKL5 CDON CEACAM16 CHN2 CHST6 CLOCK CNN1 CNTN1 CORO6 CTNNA2 CTSS CWH43 CYP2R1 CYP46A1 CYP7A1 CYTIP DAPL1 DCLK1 DEK DENND4B DGKG DGKH DHX8 DNAJB4 DOCK11 DRD2 DSE EBAG9 ECSIT EDAR EDN1 EEF1A2 EFHD2 EMD EML6 ENC1 ENTPD1 EPHA10 ERRFI1 FAR1 FERMT2 FRMD6 FRS2 FUBP3 GABRR2 GADD45A GALNT13 GAN GCK GJA3 GLIS2 GLS GNA11 GNPAT GPAM GPD2 GRM1 HDAC7 HIP1R HIPK3 HMGCS2 HNMT HNRNPF HOXA4 HRK HROB HUNK IFT81 IGF2BP3 ILDR2 INA INHBB INPP4B IRF1 IRF5 ITM2B IVNS1ABP KASH5 KCNH7 KCNJ15 KCNJ9 KDM1A KLF7 KLHL15 KLHL25 KLHL41 KLHL9 KRAS KRT20 LAMA4 LAPTM5 LCK LCLAT1 LCP1 LPCAT4 LPO LRRC18 MAN1A2 MAP3K20 MDGA2 MED7 MEF2A MID1 MLLT3 MPP7 MTA2 MYOZ2 NEBL NEDD4 NEDD4L NHLH2 NIBAN2 NRG1 NTF3 OGDHL OR9G9 ORC4 OSBPL10 PALM2AKAP2 PAQR8 PDE11A PDE2A PDE3A PDE4C PDGFD PDPK1 PDPR PEX5 PHF20L1 PICALM PIGR PLEKHH2 POU2F1 PPARGC1A PPP1R12B PRDM1 PRELP PRKACA PRKCE PURB RASA1 RASA3 RASGEF1B RASSF5 RCOR2 REN RFX4 RFX5 RHOBTB1 RNF157 RNF2 RP9 RS1 RTN4 RUNX1 S1PR1 S1PR3 SEMA5A SHPRH SIPA1L1 SIX6 SLC16A2 SLC6A11 SLC7A8 SLITRK3 SNX22 SPI1 SRF ST6GAL1 STK38 STRBP STT3A STX17 SYNPO SYT1 TANK TBC1D4 TCEA3 TDRD10 TDRD7 TLL1 TMEFF2 TMTC2 TRHDE TRIM72 TRPC7 TRPV3 UBE3A USP15 WHAMM WIZ WNT5A WNT5B ZBTB40 ZC3H12D ZCCHC14 ZNF217 ZNF438 ZNF652 ZNF804B ZSCAN21

Column: Table_7.XLSX-Sheet1-Unnamed_12
Genes (226): ABAT ABCA3 ABI3 ACBD3 ADCYAP1 ADRA1A ADRB2 ADSS2 AKT3 ALDH1A3 ALDOB ALG9 ALPK2 ALX1 AMPD3 ANK3 APOBEC2 ARF3 ARHGAP27 ARHGAP6 ARID5B ASB2 ASXL2 ATXN1 BAHD1 BAZ2B BCAR3 BCL11B BMP4 BNC1 BOC BRWD3 C10orf71 C1RL CAB39L CAMKK1 CBLB CD180 CD86 CDH18 CDH20 CDKL5 CDON CEBPE CHN2 CHRNB4 CLASRP COL25A1 CPSF2 CSNK2A1 CSRNP2 DCLK1 DDX47 DENND4B DEPDC1B DGKG DOCK11 DRC12 DRD2 DSE EDAR EDN1 EEA1 EFHD2 EHD1 EML6 EP300 ESRRA FAM110B FAM167A FAR1 FERMT2 FKBP4 FRS2 FYB1 GATA2 GDF7 GLIS2 GNAL GNGT1 GON4L GPD2 GPR155 HDAC7 HEPHL1 HIP1R HIPK3 HMGCS2 HNMT HNRNPUL2 HOXA4 HOXD13 IL16 INA INHBB INPP4B INPP5D IRF1 IRF5 ITGA2B ITGA5 ITIH5 ITM2B KCNH7 KCNJ15 KCTD12 KLF16 KLF7 KLHL15 KLHL25 KLHL27 KRAS LAMA4 LAPTM5 LCLAT1 LCP1 LHX8 LOXL2 LPCAT4 LRCH1 LRTM2 MAMLD1 MAN1A2 MAP3K1 MAP3K20 MDGA2 MID1 MRTFB MSTN MYCT1 NBR1 NCOA2 NEDD4 NEDD4L NEUROD2 NOTCH2 NR1H4 NRG1 NRIP1 NTF3 NTN5 NUFIP2 OR10J1 ORC4 OVGP1 PABIR1 PALM2AKAP2 PAN2 PAQR8 PBK PDE11A PDE2A PDE3A PLCB3 PLEKHM1 PMFBP1 PNOC POU3F4 PRDM1 PRKACA PRKCSH PRKD3 PURB PXN RAB35 RAB8A RASA1 RASA3 RASGEF1B RASGRP4 RBM39 RFX4 RFX8 RGS7 RHEX RHOBTB1 RIPK1 RNF220 RTN4 RUNX1 RUNX2 SH3D19 SHROOM1 SIPA1L1 SLC12A6 SLC43A2 SLC44A1 SLC7A8 SLC9A4 SMG7 SMYD3 SOX8 SPI1 SRF ST6GAL1 STRBP STRN4 SYNPO TANK TBX2 TCP1 TDRD7 TGFB2 TGFBR2 TLK2 TMTC2 TRHDE TSHZ1 TSHZ2 TWF1 UBE3A UNC5A VEZF1 VRK1 WNT10A WNT5A ZBTB40 ZC3H12D ZFHX4 ZFR ZNF217 ZNF280D ZNF408 ZNF438 ZNF609 ZNF644

Column: Table_8.XLSX-mirnmfge8_default_node-ENSEMBL_GENE_ID
Caption: Information on miRNA target proteins and interaction analysis for all the associated proteins involved in network construction  Click here for additional data file
Genes (884): A4GNT ABCA5 ABCC8 ABCG2 ABHD13 ABHD18 ABI3 ABRACL ACADSB ACIN1 ACP6 ACSL3 ACSS1 ADAM19 ADAM28 ADAMDEC1 ADAMTS18 ADAMTS9 ADAMTSL1 ADAMTSL4 ADAP1 ADGRF5 ADGRG7 ADGRL3 ADPRS ADRA1B ADSS2 AHCTF1 AJAP1 AKAP3 ALKBH2 ALPK2 ANKFN1 ANKIB1 ANKRD33 ANKRD40 ANKRD53 ANKS1A ANXA10 ANXA6 APAF1 APBB2 APC AQP4 ARHGAP22 ARHGAP27 ARHGAP30 ARHGEF11 ARHGEF33 ARHGEF40 ARHGEF5 ARHGEF9 ARID1B ARK2C ARPC2 ARPP21 ARTN ASB2 ASTN1 ASXL2 ATG14 ATN1 ATP11A ATP2A3 ATP2B4 ATP6V1E2 ATPAF1 ATPAF2 ATR ATXN1 ATXN2 AURKB B3GAT1 B3GAT2 B4GALNT3 B4GAT1 BARD1 BASP1 BCAR3 BCAS3 BCKDHA BCL11A BEGAIN BICD2 BMPR2 BPHL BSX C2CD3 C2orf72 C2orf78 C8G C9 CA3 CA4 CAB39L CACNA1B CACNA1H CALCOCO1 CAPN11 CAPN13 CAPRIN1 CARS1 CAV3 CCDC126 CCDC149 CCDC158 CCDC90B CCIN CCL20 CCM2L CCN2 CCNK CD86 CDC23 CDCA8 CDH1 CDH15 CDH18 CDK5R2 CDK9 CEBPE CELSR1 CENPF CEP131 CES2 CETN2 CFAP20DC CFAP276 CFAP77 CFTR CHAT CHERP CHRNB1 CHST15 CHST6 CIAO3 CLASRP CLCN7 CLK2 CLTB CMIP CNTN2 CNTNAP5 COL1A2 COL22A1 COL5A2 COL9A3 COQ8B CORO1A CORO1B CORO6 COX7C CPA5 CPM CPZ CRAMP1 CROCC CRTAM CRYBB3 CRYBG1 CSF2RA CSK CSRNP2 CTDSPL2 CTNNA3 CTNND1 CTPS1 CUL3 CUL5 CWF19L2 CWH43 CXXC1 CYB561D2 CYLC1 CYLD CYP26C1 CYP4F22 CYP7A1 CYTH4 DBF4 DBT DCLK1 DDX1 DDX19B DDX41 DDX6 DEPDC1B DES DGKG DHPS DHTKD1 DHX38 DIAPH3 DIP2A DIP2C DIRAS2 DLC1 DLL1 DMRTA1 DMWD DNAAF3 DNAH1 DNAH17 DNAJB11 DNAJB4 DNAJB6 DNAJC2 DNAJC28 DNASE1L1 DOCK1 DOCK4 DOCK6 DPP8 DRC2 DRG2 DSE DUSP1 DUSP6 DYNC1H1 DYNC2I1 DYNLT4 E2F8 EBF1 EBNA1BP2 ECHS1 EFHD1 EGFL6 EIF2S2 EIF3F EIF3G EIF4A1 EIF4ENIF1 ELAC2 ELFN1 ELP3 EML6 ENDOD1 EPS15L1 ERAP1 ERC1 ERCC6 ERI2 ERP44 ESRRA EVI5 EVPL FAM124A FAM169A FAM181A FAM193A FAM20C FAM234B FANCI FARSA FAT4 FATE1 FBXL18 FBXO42 FBXO9 FCHSD1 FCHSD2 FCRLA FDFT1 FGB FGL1 FIGNL1 FKBP4 FNIP1 FOLH1 FOXL1 FPGS FRMD6 FRS3 FSCN2 FTSJ3 FUOM FURIN GAA GABRR2 GAL3ST4 GALE GANC GARS1 GCC2 GCKR GDF2 GIMAP6 GIMAP7 GIPC1 GJC3 GLT1D1 GLUD1 GLYATL3 GLYCTK GLYR1 GMCL1 GMPPB GNAL GNAS GNL2 GNPAT GNPDA1 GNRHR GOPC GOSR1 GPAM GPI GPR135 GPR160 GPR162 GPR31 GPRIN1 GRAMD1B GRIN1 GRK5 GRK7 GRM1 GSAP GSDMA GSTO1 GTF2E1 GTF2F1 GTF2IRD2 GTPBP4 GUCY2F GUK1 H2AX HACL1 HARS2 HAS1 HAX1 HCN1 HDAC8 HEATR3 HECTD1 HELB HERC1 HES7 HIP1R HIPK3 HMCN2 HMGB2 HMGCS2 HNF4G HNRNPAB HNRNPDL HNRNPLL HNRNPUL2 HOOK2 HOXA4 HOXB2 HOXC11 HP1BP3 HRH3 HSPA14 IDH1 IDH3A IFNL3 IFT140 IFT88 IGF2BP3 IGFBP6 IGFBP7 IKZF3 IL17RC IL37 IMMT IMP4 INO80E INTS6L INTS9 IPO4 IPO5 IREB2 IRF1 IRF2BP2 ISL1 ITFG2 ITGA2B ITGA5 ITGB7 ITPKA ITPRID2 IVNS1ABP IZUMO1 JAK3 JDP2 KATNB1 KBTBD2 KCNA4 KCNJ15 KCNK13 KCNRG KCNS1 KCNT2 KCTD16 KIF13A KIF22 KIF26B KIF2C KIRREL1 KLF17 KLHL18 KLHL22 KLHL25 KLHL38 KMT2E KRT26 LAMA1 LAMC1 LAMC3 LATS2 LCA5 LCK LCN8 LDB3 LEMD2 LETMD1 LMAN1 LMOD1 LMOD3 LPAR1 LPL LRBA LRRC14B LRRC18 LRRC40 LRRC49 LRRC51 LRRC61 LRRC9 LRRTM2 LSM11 MACC1 MAD2L2 MAG MAGEB10 MAGEF1 MAGIX MAN1C1 MAN2A1 MAP3K15 MAPT MARF1 MATN3 MCM9 MDH1 MECP2 MED13 MED26 MED31 MESD METTL24 METTL25 METTL27 MFGE8 MLH3 MLIP MLLT1 MOB3B MOCOS MON1A MORF4L2 MOSPD2 MOSPD3 MRC2 MRPL20 MRPL27 MRPL38 MRTO4 MSH3 MSN MST1 MTERF3 MTMR12 MX1 MYH10 MYO3A MYO3B MYO5A MYO6 MYOF N4BP2 NADK2 NANOS3 NAP1L4 NCOA3 NDST2 NDUFV1 NEBL NEK11 NEK3 NENF NETO2 NEXMIF NHSL1 NKAP NKX2-8 NKX6-3 NLK NOD2 NOP53 NPC1L1 NPR1 NPR2 NR1D2 NSDHL NUCKS1 NUMA1 NUMBL NUP107 NUP98 NUSAP1 OBSL1 ODAD1 OGFR OPRD1 OR10AG1 OR4Q3 OR51M1 ORC4 OSGEPL1 OVGP1 OXSR1 P2RX7 P4HA3 PACSIN3 PADI1 PADI6 PAGR1 PAH PALS2 PAN2 PAN3 PARP2 PBK PCBP1 PCDH10 PCDH18 PCDH9 PCYT2 PDCD11 PDCD4 PDE3A PDE6C PDGFA PDIA3 PDLIM1 PDZD11 PEDS1 PEX1 PEX5 PFKFB3 PFKP PGBD5 PGM2L1 PGP PHAX PHC1 PHF23 PHF24 PHKB PHKG2 PHLDA1 PHYHIPL PIBF1 PICALM PIGQ PIK3R3 PIK3R6 PIKFYVE PJVK PKD2 PKLR PKM PKN3 PKP1 PLAUR PLCB3 PLCB4 PLCD1 PLCD3 PLEK PLEKHA3 PLEKHS1 PLPPR4 PLVAP PMPCA PMPCB PNLIPRP3 PNMA2 PNMA8B PNN PNOC PNPLA7 POLE POLN POP1 POU4F2 PPFIBP1 PPIC PPL PPP1CA PPP1R12B PPP1R15A PPP2R3A PRDM15 PRDM5 PRKAG3 PRKCQ PRKD1 PRPH PRR19 PRRC1 PSD PSMB1 PTAR1 PTCHD4 PTGDR PTGES3L-AARSD1 PTGIR PTGIS PTGS1 PTGS2 PTK2 PTK6 PTPN11 PTPN6 PTPRM PTPRQ PUM1 PUM2 PYGL QARS1 RAB11FIP1 RAB3D RAB5A RAB8A RAB8B RABGAP1 RAD51AP2 RALBP1 RAP1GAP2 RASGRP2 RAX2 RBM39 RDX REN RFX5 RFX8 RGS21 RHOBTB1 RHOBTB3 RHOU RIBC2 RIPOR2 RLIM RLN3 RMDN2 RNF10 RNF112 RNF130 RNF157 RNF34 RNF8 ROBO1 ROBO3 ROPN1 RORB RP2 RPL36 RPL6 RPL7 RPS6KA3 RRM2 RS1 RSPRY1 RTN4 RTTN RUBCN RUNDC3B RUNX1 RUSC2 RYR1 SAFB2 SAMD10 SAMD3 SAMD4A SAXO2 SCARB1 SDF4 SEL1L SEMA6C SENP6 SERGEF SETD2 SETX SFN SGK1 SGO1 SH3BP5 SH3KBP1 SHC3 SHOC2 SIX5 SKIC2 SKOR1 SKOR2 SLC16A13 SLC16A2 SLC16A4 SLC25A10 SLC27A5 SLC2A11 SLC35F3 SLC39A1 SLC44A1 SLC4A1AP SLC51A SLCO6A1 SLITRK3 SNAI1 SNRPA1 SNW1 SNX25 SOAT1 SOCS5 SORBS1 SORBS3 SOX5 SPAG17 SPAM1 SPATA22 SPATC1 SPEG SPHK1 SPRY1 SPTBN4 SPTLC2 SRGAP3 SRPRA ST6GALNAC6 STAG3 STK10 STK11IP STK4 STON2 STRBP STX18 STX5 STXBP4 SUDS3 SUGP2 SULT1B1 SUSD4 SYDE1 SYT1 SYTL3 TACO1 TADA1 TARS1 TBC1D1 TBC1D15 TBC1D17 TBC1D4 TBC1D9 TCF15 TCF20 TCN1 TDRD6 TESK1 TFCP2L1 TFE3 TFRC TGFB2 THAP9 THBS1 TIAM1 TIGD2 TIMM44 TK1 TLK2 TMEM139 TMEM69 TMEM74 TMF1 TMPPE TMPRSS11A TMPRSS3 TNIP1 TNPO3 TNRC6C TOM1L2 TOP2B TPP1 TRADD TRIM7 TRIM72 TRIML2 TRIP12 TRPC4 TSGA10IP TSHZ1 TSPAN18 TSPYL1 TTC38 TTK TTLL10 TUBAL3 TUBGCP3 TUT1 UBAP2L UBE2I UBE3A UBQLN4 UBTFL1 UBXN1 UCKL1 UFL1 UGGT1 UGGT2 UNC80 UNC93A UQCC2 UQCC3 USP19 USP2 USP24 USP35 UVSSA VAPA VASH1 VCL VCP VPS35L VPS54 VPS8 VSTM2B VWA7 WAS WDFY1 WDR89 WNK3 WNT2 XPO6 XRRA1 YES1 YIPF5 YJU2B YTHDC1 YWHAQ ZAR1 ZBTB1 ZBTB21 ZBTB26 ZC3HAV1 ZDHHC8 ZFP36 ZFPL1 ZMYM3 ZNF132 ZNF134 ZNF142 ZNF169 ZNF200 ZNF248 ZNF345 ZNF366 ZNF367 ZNF408 ZNF484 ZNF516 ZNF598 ZNF609 ZNF622 ZNF75D ZNF786 ZP2 ZP3 ZRANB2 ZSCAN21 ZSCAN25 ZSCAN26 ZSWIM3

Column: Table_8.XLSX-mirnmfge8_default_node-GOID; Table_8.XLSX-mirnmfge8_default_node-GOTerm
Caption: Information on miRNA target proteins and interaction analysis for all the associated proteins involved in network construction  Click here for additional data file
Genes (885): A4GNT ABCA5 ABCC8 ABCG2 ABHD13 ABHD18 ABI3 ABRACL ACADSB ACIN1 ACP6 ACSL3 ACSS1 ADAM19 ADAM28 ADAMDEC1 ADAMTS18 ADAMTS9 ADAMTSL1 ADAMTSL4 ADAP1 ADGRF5 ADGRG7 ADGRL3 ADPRS ADRA1B ADSS2 AHCTF1 AJAP1 AKAP3 ALKBH2 ALPK2 ANKFN1 ANKIB1 ANKRD33 ANKRD40 ANKRD53 ANKS1A ANXA10 ANXA6 APAF1 APBB2 APC AQP4 ARHGAP22 ARHGAP27 ARHGAP30 ARHGEF11 ARHGEF33 ARHGEF40 ARHGEF5 ARHGEF9 ARID1B ARK2C ARPC2 ARPP21 ARTN ASB2 ASTN1 ASXL2 ATG14 ATN1 ATP11A ATP2A3 ATP2B4 ATP6V1E2 ATPAF1 ATPAF2 ATR ATXN1 ATXN2 AURKB B3GAT1 B3GAT2 B4GALNT3 B4GAT1 BARD1 BASP1 BCAR3 BCAS3 BCKDHA BCL11A BEGAIN BICD2 BMPR2 BPHL BSX C2CD3 C2orf72 C2orf78 C8G C9 CA3 CA4 CAB39L CACNA1B CACNA1H CALCOCO1 CAPN11 CAPN13 CAPRIN1 CARS1 CAV3 CCDC126 CCDC149 CCDC158 CCDC90B CCIN CCL20 CCM2L CCN2 CCNK CD86 CDC23 CDCA8 CDH1 CDH15 CDH18 CDK5R2 CDK9 CEBPE CELSR1 CENPF CEP131 CES2 CETN2 CFAP20DC CFAP276 CFAP77 CFTR CHAT CHERP CHRNB1 CHST15 CHST6 CIAO3 CLASRP CLCN7 CLK2 CLTB CMIP CNTN2 CNTNAP5 COG8 COL1A2 COL22A1 COL5A2 COL9A3 COQ8B CORO1A CORO1B CORO6 COX7C CPA5 CPM CPZ CRAMP1 CROCC CRTAM CRYBB3 CRYBG1 CSF2RA CSK CSRNP2 CTDSPL2 CTNNA3 CTNND1 CTPS1 CUL3 CUL5 CWF19L2 CWH43 CXXC1 CYB561D2 CYLC1 CYLD CYP26C1 CYP4F22 CYP7A1 CYTH4 DBF4 DBT DCLK1 DDX1 DDX19B DDX41 DDX6 DEPDC1B DES DGKG DHPS DHTKD1 DHX38 DIAPH3 DIP2A DIP2C DIRAS2 DLC1 DLL1 DMRTA1 DMWD DNAAF3 DNAH1 DNAH17 DNAJB11 DNAJB4 DNAJB6 DNAJC2 DNAJC28 DNASE1L1 DOCK1 DOCK4 DOCK6 DPP8 DRC2 DRG2 DSE DUSP1 DUSP6 DYNC1H1 DYNC2I1 DYNLT4 E2F8 EBF1 EBNA1BP2 ECHS1 EFHD1 EGFL6 EIF2S2 EIF3F EIF3G EIF4A1 EIF4ENIF1 ELAC2 ELFN1 ELP3 EML6 ENDOD1 EPS15L1 ERAP1 ERC1 ERCC6 ERI2 ERP44 ESRRA EVI5 EVPL FAM124A FAM169A FAM181A FAM193A FAM20C FAM234B FANCI FARSA FAT4 FATE1 FBXL18 FBXO42 FBXO9 FCHSD1 FCHSD2 FCRLA FDFT1 FGB FGL1 FIGNL1 FKBP4 FNIP1 FOLH1 FOXL1 FPGS FRMD6 FRS3 FSCN2 FTSJ3 FUOM FURIN GAA GABRR2 GAL3ST4 GALE GANC GCC2 GCKR GDF2 GIMAP6 GIMAP7 GIPC1 GJC3 GLT1D1 GLUD1 GLYATL3 GLYCTK GLYR1 GMCL1 GMPPB GNAL GNAS GNL2 GNPAT GNPDA1 GNRHR GOPC GOSR1 GPAM GPI GPR135 GPR160 GPR162 GPR31 GPRIN1 GRAMD1B GRIN1 GRK5 GRK7 GRM1 GSAP GSDMA GSTO1 GTF2E1 GTF2F1 GTF2IRD2 GTPBP4 GUCY2F GUK1 H2AX HACL1 HARS2 HAS1 HAX1 HCN1 HDAC8 HEATR3 HECTD1 HELB HERC1 HES7 HIP1R HIPK3 HMCN2 HMGB2 HMGCS2 HNF4G HNRNPAB HNRNPDL HNRNPLL HNRNPUL2 HOOK2 HOXA4 HOXB2 HOXC11 HP1BP3 HRH3 HSPA14 IDH1 IDH3A IFNL3 IFT140 IFT88 IGF2BP3 IGFBP6 IGFBP7 IKZF3 IL17RC IL37 IMMT IMP4 INO80E INTS6L INTS9 IPO4 IPO5 IREB2 IRF1 IRF2BP2 ISL1 ITFG2 ITGA2B ITGA5 ITGB7 ITPKA ITPRID2 IVNS1ABP IZUMO1 JAK3 JDP2 KATNB1 KBTBD2 KCNA4 KCNJ15 KCNK13 KCNRG KCNS1 KCNT2 KCTD16 KIF13A KIF22 KIF26B KIF2C KIRREL1 KLF17 KLHL18 KLHL22 KLHL25 KLHL38 KMT2E KRT26 LAMA1 LAMC1 LAMC3 LATS2 LCA5 LCK LCN8 LDB3 LEMD2 LETMD1 LMAN1 LMOD1 LMOD3 LPAR1 LPL LRBA LRRC14B LRRC18 LRRC40 LRRC49 LRRC61 LRRC9 LRRTM2 LRTOMT LSM11 MACC1 MAD2L2 MAG MAGEB10 MAGEF1 MAGIX MAN1C1 MAN2A1 MAP3K15 MAPT MARF1 MATN3 MCM9 MDH1 MECP2 MED13 MED26 MED31 MESD METTL24 METTL25 METTL27 MFGE8 MLH3 MLIP MLLT1 MOB3B MOCOS MON1A MORF4L2 MOSPD2 MOSPD3 MRC2 MRPL20 MRPL27 MRPL38 MRTO4 MSH3 MSN MST1 MTERF3 MTMR12 MX1 MYH10 MYO3A MYO3B MYO5A MYO6 MYOF N4BP2 NADK2 NANOS3 NAP1L4 NCOA3 NDST2 NDUFV1 NEBL NEK11 NEK3 NENF NETO2 NEXMIF NHSL1 NKAP NKX2-8 NKX6-3 NLK NOD2 NOP53 NPC1L1 NPR1 NPR2 NR1D2 NSDHL NUCKS1 NUMA1 NUMBL NUP107 NUP98 NUSAP1 OBSL1 ODAD1 OGFR OPRD1 OR10AG1 OR4Q3 OR51M1 ORC4 OSGEPL1 OVGP1 OXSR1 P2RX7 P4HA3 PACSIN3 PADI1 PADI6 PAGR1 PAH PAN2 PAN3 PARP2 PBK PCBP1 PCDH10 PCDH18 PCDH20 PCDH9 PCYT2 PDCD11 PDCD4 PDE3A PDE6C PDGFA PDIA3 PDLIM1 PDZD11 PEDS1 PEX1 PEX5 PFKFB3 PFKP PGBD5 PGM2L1 PGP PHAX PHC1 PHF23 PHF24 PHKB PHKG2 PHLDA1 PHYHIPL PIBF1 PICALM PIGQ PIK3R3 PIK3R6 PIKFYVE PJVK PKD2 PKLR PKM PKN3 PKP1 PLAUR PLCB3 PLCB4 PLCD1 PLCD3 PLEK PLEKHA3 PLEKHS1 PLPPR4 PLVAP PMPCA PMPCB PNLIPRP3 PNMA2 PNMA8B PNN PNOC PNPLA7 POLE POLN POP1 POU4F2 PPFIBP1 PPIC PPL PPP1CA PPP1R12B PPP1R15A PPP2R3A PRDM15 PRDM5 PRKAG3 PRKCQ PRKD1 PRPH PRR19 PRRC1 PSD PSMB1 PTAR1 PTCHD4 PTGDR PTGES3L-AARSD1 PTGIR PTGIS PTGS1 PTGS2 PTK2 PTK6 PTPN11 PTPN6 PTPRM PTPRQ PUM1 PUM2 PYGL RAB11FIP1 RAB3D RAB5A RAB8A RAB8B RABGAP1 RAD51AP2 RALBP1 RAP1GAP2 RASGRP2 RAX2 RBM39 RDX REN RFX5 RFX8 RGS21 RHOBTB1 RHOBTB3 RHOU RIBC2 RIPOR2 RLIM RLN3 RMDN2 RNF10 RNF112 RNF130 RNF157 RNF34 RNF8 ROBO1 ROBO3 ROPN1 RORB RP2 RPL36 RPL6 RPL7 RPS6KA3 RRM2 RS1 RSPRY1 RTN4 RTTN RUBCN RUNDC3B RUNX1 RUSC2 RYR1 SAFB2 SAMD10 SAMD3 SAMD4A SAXO2 SCARB1 SDF4 SEL1L SEMA6C SENP6 SERGEF SETD2 SETX SFN SGK1 SGO1 SH3BP5 SH3KBP1 SHC3 SHOC2 SIX5 SKIC2 SKOR1 SKOR2 SLC16A13 SLC16A2 SLC16A4 SLC25A10 SLC27A5 SLC2A11 SLC35F3 SLC39A1 SLC44A1 SLC4A1AP SLC51A SLCO6A1 SLITRK3 SNAI1 SNRPA1 SNW1 SNX25 SOAT1 SOCS5 SORBS1 SORBS3 SOX5 SPAG17 SPAM1 SPATA22 SPATC1 SPEG SPHK1 SPRY1 SPTBN4 SPTLC2 SRGAP3 SRPRA ST6GALNAC6 STAG3 STK10 STK11IP STK4 STON2 STRBP STX18 STX5 STXBP4 SUDS3 SUGP2 SULT1B1 SUSD4 SYDE1 SYT1 SYTL3 TACO1 TADA1 TARS1 TBC1D1 TBC1D15 TBC1D17 TBC1D4 TBC1D9 TCF15 TCF20 TCN1 TDRD6 TESK1 TFCP2L1 TFE3 TFRC TGFB2 THAP9 THBS1 TIAM1 TIGD2 TIMM44 TK1 TLK2 TMEM139 TMEM69 TMEM74 TMF1 TMPPE TMPRSS11A TMPRSS3 TNIP1 TNPO3 TNRC6C TOM1L2 TOP2B TPP1 TRADD TRIM10 TRIM31 TRIM7 TRIM72 TRIML2 TRIP12 TRPC4 TSGA10IP TSHZ1 TSPAN18 TSPYL1 TTC38 TTK TTLL10 TUBAL3 TUBGCP3 TUT1 UBAP2L UBE2I UBE3A UBQLN4 UBTFL1 UBXN1 UCKL1 UFL1 UGGT1 UGGT2 UNC80 UNC93A UQCC2 UQCC3 USP19 USP2 USP24 USP35 UVSSA VAPA VASH1 VCL VCP VPS35L VPS54 VPS8 VSTM2B VWA7 WAS WDFY1 WDR89 WNK3 WNT2 XPO6 XRRA1 YES1 YIPF5 YJU2B YTHDC1 YWHAQ ZAR1 ZBTB1 ZBTB21 ZBTB26 ZC3HAV1 ZDHHC8 ZFP36 ZFPL1 ZMYM3 ZNF132 ZNF134 ZNF142 ZNF169 ZNF200 ZNF248 ZNF345 ZNF366 ZNF367 ZNF408 ZNF484 ZNF516 ZNF598 ZNF609 ZNF622 ZNF75D ZNF786 ZP2 ZP3 ZRANB2 ZSCAN21 ZSCAN25 ZSCAN26 ZSWIM3

Column: Table_8.XLSX-mirnmfge8_default_edge-SOURCE_SYMBOL_NAME
Caption: Information on miRNA target proteins and interaction analysis for all the associated proteins involved in network construction  Click here for additional data file
Genes (326): ABCA5 ABCC8 ABHD18 ACIN1 ACSL3 ADAMTSL1 ADGRF5 ADRA1B AJAP1 ALKBH2 ANKIB1 ANKRD53 ANKS1A ANXA6 APAF1 APBB2 ARHGAP22 ARHGAP27 ARHGAP30 ARHGEF5 ARK2C ASB2 ASTN1 ATN1 ATP2B4 ATXN1 ATXN2 AURKB B4GALNT3 B4GAT1 BICD2 BSX C2CD3 C8G CA3 CA4 CACNA1B CAPN11 CAPN13 CAPRIN1 CCL20 CDC23 CDH1 CES2 CFAP20DC CFTR CHAT CHST6 CLCN7 CLTB COL1A2 COL9A3 COQ8B CORO1B CPM CPZ CROCC CRTAM CSF2RA CTNND1 CYB561D2 CYP4F22 CYP7A1 DDX19B DDX6 DES DHPS DIP2A DIP2C DLL1 DMWD DNAAF3 DNAJC28 DNASE1L1 DOCK6 DUSP6 DYNC2I1 EBF1 EBNA1BP2 EFHD1 EIF3F EIF3G EIF4A1 EIF4ENIF1 EPS15L1 ERAP1 ERC1 ERI2 ESRRA EVPL FAM181A FAM193A FATE1 FBXL18 FBXO9 FCHSD1 FCRLA FDFT1 FGB FKBP4 FPGS FSCN2 FTSJ3 FUOM FURIN GAL3ST4 GALE GANC GCKR GIPC1 GLYCTK GMPPB GNPAT GOSR1 GPI GPR162 GPRIN1 GRIN1 GRM1 GTF2E1 GTF2F1 GTPBP4 GUK1 H2AX HACL1 HARS2 HAS1 HEATR3 HECTD1 HES7 HIP1R HIPK3 HNRNPDL HNRNPUL2 HOOK2 HOXB2 HRH3 IDH1 IFT140 IGFBP6 IKZF3 IL37 IMMT INO80E IRF2BP2 ITGB7 JAK3 KATNB1 KCNA4 KCNRG KCNT2 KIF2C KIRREL1 KLHL38 KMT2E KRT26 LCA5 LCK LEMD2 LMOD1 LMOD3 LRRC49 LRRC61 LRTOMT LSM11 MAD2L2 MARF1 METTL27 MFGE8 MOCOS MORF4L2 MOSPD3 MRC2 MRPL38 MRTO4 MSN MYO3A MYO3B MYO6 NANOS3 NCOA3 NDST2 NETO2 NKAP NPR1 NPR2 NUMA1 NUP98 OBSL1 ODAD1 OGFR OPRD1 OVGP1 P4HA3 PACSIN3 PAGR1 PAH PCBP1 PCYT2 PDCD11 PDCD4 PDZD11 PFKFB3 PFKP PGBD5 PHKG2 PIGQ PKM PKP1 PLAUR PLCB3 PLCD1 PLCD3 PLPPR4 PLVAP PMPCA PNLIPRP3 PNMA8B PNN PNOC POLN PPFIBP1 PPIC PPL PPP1CA PRDM15 PRKAG3 PRPH PSD PTGS2 PTPN6 PTPRM PUM2 RAB11FIP1 RAB3D RAB8A RBM39 REN RHOBTB1 RNF157 ROPN1 RORB RRM2 RTTN RUNDC3B RUNX1 RYR1 SAFB2 SCARB1 SDF4 SEL1L SETX SFN SH3KBP1 SHC3 SHOC2 SLC16A4 SLC25A10 SLC2A11 SLC39A1 SLC4A1AP SLC51A SNAI1 SORBS1 SORBS3 SOX5 SPAG17 SPEG SPHK1 SPTBN4 SRPRA ST6GALNAC6 STAG3 STRBP STX5 SULT1B1 SYT1 SYTL3 TBC1D17 TESK1 TFE3 TGFB2 TIAM1 TIGD2 TIMM44 TLK2 TMEM74 TMPRSS3 TNIP1 TNPO3 TOM1L2 TRADD TRIM10 TRIM7 TRIM72 TRPC4 TSPYL1 TTC38 TTK TUBAL3 UBAP2L UBE2I UGGT1 UGGT2 UNC80 USP19 USP2 UVSSA VASH1 VCP VPS8 VSTM2B VWA7 WAS WNK3 XRRA1 YJU2B YTHDC1 ZBTB1 ZDHHC8 ZFPL1 ZMYM3 ZNF408 ZNF598 ZNF609 ZSWIM3
